Paper: PMC8082865
Source: Rummagene, which extracts columns of genes from supplementary tables. Genes are given as human symbols even where the study used another organism, and not in the table's order.

Column: 12967_2021_2837_MOESM2_ESM.xls-Predictive_markers-Ensembl_ID
Caption: classified by the expression pattern of these predictive markers. (Fig. 3a and Additional file **2**)  Additional file 2. List of predictive markers
Genes (171): SAT1, SPATA20, RTL8B, PIGR, TUNAR, NUPR1, STC1, ZNF436, SYBU, GSTK1, TTLL12, MOCOS, MAP3K5, FRK, GATA2, ALDH3B2, FLII, DNAJB9, DSC2, PRDX6, PLCB1, ZNF589, HLA-DOB, NAAA, CUTA, SEC14L1, C2CD4A, VNN1, ISG20, NAALADL2, EPB41L2, GPX4, MECR, SH3YL1, EIF4EBP3, MAP2K6, CARD6, AMIGO2, SORBS2, TWF2, CERS2, TM7SF2, GUCY1B1, TMEM245, DLX6, PKP2, DCTPP1, CYP27A1, ATP6V1A, ST6GALNAC1, SLC44A1, GNG11, STXBP6, ARL4D, NEBL, ENPP3, TRAM1, PTPRR, CERK, GDF15, VAT1, RAMP2, TMC5, KAT2B, SYNJ2BP, IER3, PTTG1IP, ADH5, DBT, PLEKHA5, CA13, MRPS2, TSPAN15, MGAT1, ETHE1, DUOXA1, DEAF1, PISD, FAM13A, ID4, EHF, CTSA, DEPP1, PAM, LAMB3, GPRC5C, CHST3, DCXR, COL1A2, STK39, ZNF652, RETREG1, LAMC1, BAG5, BACE2, CTTNBP2NL, BIRC3, SERPINA5, RDH10, HSD11B2, OFD1, PLEKHG1, SLC29A2, TCEA3, BAIAP2L1, ALAD, SRD5A3, FAM120B, NFKBIZ, SUDS3, EDNRB, YARS2, CDC14A, VCAN, CYB5A, TRAK1, SLCO4A1, RGMB, RNF150, LETMD1, SLAIN1, SCD5, FAM110C, NNMT, SLC44A4, KIF12, RANBP17, GBP2, FKBP5, GRN, RGL2, DEPTOR, CCDC159, CKMT2, CDYL2, ANKRD35, TSPAN1, USP9X, CD55, KBTBD7, MET, TBC1D16, ARG2, KRT80, NDRG2, GNS, STX19, RNF125, ADAMTS1, GADD45B, SERPING1, TMEM45B, CSRNP1, ATP7A, ANAPC4, NFIB, SHMT1, MSN, PXMP4, CLCF1, MARK1, MISP, PAX8, PNP, EIF4E3, LAMC2, CLMN, DBNDD2, GADD45A, MFAP5, TSC22D3

Column: 12967_2021_2837_MOESM2_ESM.xls-Predictive_markers-Gene_symbol; 12967_2021_2837_MOESM2_ESM.xls-Predictive_markers-HGNC_ID
Caption: classified by the expression pattern of these predictive markers. (Fig. 3a and Additional file **2**)  Additional file 2. List of predictive markers
Genes (172): NNMT, TSPAN1, TSPAN15, MAP2K6, NAALADL2, TCEA3, ETHE1, CD55, GPX4, ALAD, GDF15, DCTPP1, ID4, SLC44A1, PLCB1, VCAN, PISD, CYP27A1, GATA2, DUOXA1, CHST3, MAP3K5, SPATA20, FAM110C, ZNF589, SERPING1, RNF125, EDNRB, KBTBD7, ALDH3B2, ADAMTS1, ATP7A, SH3YL1, MISP, NEBL, RAMP2, BACE2, FRK, DLX6, BIRC3, LAMC2, MECR, ARL4D, PTTG1IP, ANKRD35, DBNDD2, TWF2, ZNF436, RNF150, KRT80, SORBS2, SEC14L1, EHF, CDYL2, DEAF1, DCXR, MRPS2, NDRG2, DNAJB9, ANAPC4, TUNAR, CTTNBP2NL, CKMT2, CARD6, DSC2, VAT1, YARS2, RGMB, SHMT1, ARG2, HSD11B2, SLAIN1, NUPR1, RTL8B, ADH5, PNP, TM7SF2, ST6GALNAC1, SOD2, STK39, PRDX6, EPB41L2, BAIAP2L1, CA13, TMC5, NFIB, SLC29A2, ISG20, COL1A2, MET, SRD5A3, CCDC159, FAM120B, CUTA, LAMB3, SCD5, HLA-DOB, DBT, MARK1, MFAP5, PAX8, PTPRR, RETREG1, BAG5, SYNJ2BP, EIF4EBP3, TSC22D3, CYB5A, CSRNP1, SUDS3, PXMP4, ENPP3, PAM, GPRC5C, VNN1, CERK, CERS2, FAM13A, GADD45A, SLCO4A1, TBC1D16, RGL2, KAT2B, TMEM245, CTSA, TRAM1, CDC14A, FLII, RDH10, ZNF652, LETMD1, LAMC1, STXBP6, STX19, KIF12, IER3, TRAK1, CLMN, AMIGO2, NAAA, SYBU, USP9X, STC1, GADD45B, CLCF1, GBP2, SAT1, GNG11, RANBP17, PIGR, FKBP5, TTLL12, GNS, TMEM45B, PKP2, DEPP1, MGAT1, MSN, OFD1, SLC44A4, GSTK1, PLEKHG1, NFKBIZ, C2CD4A, DEPTOR, SERPINA5, EIF4E3, MOCOS, ATP6V1A, GRN, PLEKHA5, GUCY1B1
